Paper: PMC9846937
Gene lists read by software from the paper's tables and supplementary files (Rummagene). Names were converted to human gene symbols, whatever the organism studied; row order is not kept.

Column: WJG-29-310.nxml--Unnamed_1
Caption: Several therapeutic targets of IBD have been identified, and some are listed in Table **1**  Molecular targets for inflammatory bowel disease drug discoveryITGA4IL12BTNFJAK2PTGS1/2PPARγITGB7NR3C1JAK3ALOX5TYK2PPATVDRMMP1MMP7DHFRMMP13S1PR1ATP4A
Genes (17): MMP1, ALOX5, JAK2, ITGA4, MMP13, DHFR, TYK2, ATP4A, MMP7, JAK3, NR3C1, VDR, S1PR1, ITGB7, IL12B, PPAT, TNF
